Paper: PMC7034775
Gene lists read by software from the paper's tables and supplementary files (Rummagene). Names were converted to human gene symbols, whatever the organism studied; row order is not kept.

Column: ott-13-1375.nxml--Primer_Name
Caption: and synthesized by Takara Biotechnology Co., Ltd, the sequences of them were given in **Table 1**  The Sequence of Primer in RT-qPCREFEMP2CDH1CDH2VIMSNAILSLUGTWISTACTBMMP2MMP9
Genes (10): CDH2, TWIST1, VIM, SNAI1, MMP9, SNAI2, ACTB, EFEMP2, MMP2, CDH1
